Paper: PMC11604626
Gene lists read by software from the paper's tables and supplementary files (Rummagene). Names were converted to human gene symbols, whatever the organism studied; row order is not kept.

Column: fimmu-15-1483257.nxml-Table_1-Names_of_HPS_hotspot_gene
Genes (9): MCM3AP, NLRC3, XIAP, G3BP1, STAT2, ITK, TREM2, DKC1, LIPA

Column: fimmu-15-1483257.nxml-Table_1-Unnamed_1
Genes (9): ORAI1, MCM9, GNLY, MEFV, CD27, CARMIL2, MVK, NLRP12, LYST

Column: fimmu-15-1483257.nxml-Table_1-Unnamed_2
Genes (9): CD3E, NLRP13, GZMB, TNFRSF1A, MAGT1, SLC7A7, TTC7A, RAG1, RAB27A

Column: fimmu-15-1483257.nxml-Table_1-Unnamed_3
Genes (9): IL2RG, PRF1, IKBKG, RAG2, PIK3CG, AP3B1, NLRP4, IL16, CD70

Column: fimmu-15-1483257.nxml-Table_1-Unnamed_4
Genes (9): HAVCR2, UNC13D, LAMP1, NRAS, CYBB, CTPS1, PIK3CD, WAS, IL7R

Column: fimmu-15-1483257.nxml-Table_1-Unnamed_5
Genes (8): CASP10, STAT3, RASGRP3, ARF6, BTK, RASGRP1, ATM, STX11

Column: fimmu-15-1483257.nxml-Table_1-Unnamed_6
Genes (8): NCF1, IFNGR1, DOCK8, STXBP2, SRGN, ARHGEF6, CDC42, FAS

Column: fimmu-15-1483257.nxml-Table_1-Unnamed_7
Genes (8): LRBA, STAT4, STAT1, IFNGR2, SH2D1A, NLRC4, ERCC4, CYBA
